Paper: PMC4102470
Gene lists read by software from the paper's tables and supplementary files (Rummagene). Names were converted to human gene symbols, whatever the organism studied; row order is not kept.

Column: pone.0101984.pdf-0-Unnamed_4
Genes (5): AGA, FLVCR2, GUCY2C, TAT, UGT8
